Source: Rummagene, which extracts columns of genes from supplementary tables. Genes are given as human symbols even where the study used another organism, and not in the table's order.

Genes (6): CD28 CD4 CD5 FAS FOXP3 LAMP1
Column: 1479-5876-11-68.nxml--Unnamed_5
Caption: Freshly obtained blood was incubated for **1**  Antibody combinations used for the phenotypic characterization of T, NK, B cells and for the determination of absolute countsV450/Pacific blueCD45RACD8IRR IgGCD69CD107aCD23

Genes (7): B3GAT1 CD38 CD4 CD5 CD8A MME NCAM1
Column: 1479-5876-11-68.nxml--Unnamed_7

Paper: PMC3614537
